Paper: PMC13506827
Source: Rummagene, which extracts columns of genes from supplementary tables. Genes are given as human symbols even where the study used another organism, and not in the table's order.

Column: Table2.docx-0-Biomarker
Genes (7): CD14, SMN1, S100A4, ITGA2, WT1, CXCR3, VCAM1
